Source: Rummagene, which extracts columns of genes from supplementary tables. Genes are given as human symbols even where the study used another organism, and not in the table's order.

Genes (2220): LRIG1, SELENOM, GPC3, AKR1B1, PRIM1, MKRN1, ZNF22, ADAM9, EIF2AK4, PHLDA1, DYNC1I2, GLIPR2, BASP1, CAVIN1, SAT1, RPL4, NOAZFP, LDHA, KIF2C, RPS4Y1, NUDT4, PGRMC1, CDC42EP1, FAM181A, RBP1, PTPN11, PABPC4, ATP1A1, XRCC5, TIMM10, CASP3, RSL1D1, IDS, STMP1, NUP58, SHH, WAC, DDX5, NELFCD, TATDN1, PNRC1, OLIG2, SAFB, ARID5B, RPLP0, CTNNBL1, CCN2, PDCD11, TMED9, ANXA1, CPNE8, NUDT21, RER1, FAM174C, FLRT3, TMA16, ANP32A, MSRA, EIF3E, RHOBTB3, SREK1, MITD1, HAT1, ERH, GPATCH8, TMX1, PSMB1, NFYB, SNX3, RSRC1, NDUFA5, KRAS, UBE2H, ATP5F1B, AK6, FST, MXD1, H1-4, MAGED2, IER2, LIG1, PRELID1, CCNG2, MRC2, LHX2, NR6A1, ZNF367, TCEAL2, UBE2C, BCAS2, DPPA4, SPAG9, KMT2C, H2BC9, EAPP, SESN3, THAP12, NCAM1, FRG1, DHTKD1, SH3BGRL3, SLIT2, COX8A, DNAJB4, LIN28A, PTTG1, PFDN1, SLTM, DDX1, B2M, CFDP1, IGFBP7, AHSA1, PSAT1, RPL36A, SYNE1, PGK1, RAI14, CTNNAL1, CARMIL1, ILK, JAK1, ZNF281, AP3D1, DCAF5, PDIA3, ZFHX3, STARD7, PPP1CB, EIF2B3, MXD3, DCX, CCDC34, MALT1, DPF2, KIDINS220, ENY2, LIMA1, TMEM38B, PPP1R12A, PSMD12, CAPZA1, CMC1, BNIP3, RPF2, MCUR1, RPL13, EN1, MRPS35, TYMS, PSMB6, GOLIM4, VMP1, SLC39A10, KRT10, GRSF1, NAXE, PPP2CB, SVIP, CDC25C, ATP5MF, SFRP1, MPHOSPH9, UGDH, RPS25, GPBP1, SCARA3, U2AF1, MIEN1, CNOT7, NUP54, NTRK3, SPOCK1, TAF10, PPIH, METRN, UHRF1, SPG21, SPCS1, RPL13A, CCSER2, HDLBP, NAV1, TTF1, IQGAP1, MT2A, ARLN, CXCL12, SERPINH1, NPC2, CRIM1, AKIRIN2, HMGN2, CEP15, ORC6, ARFGEF1, CMC2, SNRPE, RPP30, POLR2G, TUBB, JUN, OARD1, CNN2, TTLL7, RHOT1, TOX3, NUSAP1, TCEAL5, FADS1, SMS, HEBP2, RPL7, PPT1, FNBP1L, DUSP1, RPS4X, RAB31, DCP1A, HNRNPU, ZCCHC7, DYNC1H1, CYTH2, SLC3A2, SRSF9, TMBIM4, LTAP1, GLRX5, FAM89B, EIF1B, NDUFAF4, LARP7, PPP1CC, CNTNAP2, TMEM14B, MPHOSPH6, RNF180, RCAN1, AFF4, PRPF19, HPF1, SPTBN1, BAALC, FSD1L, STRAP, RPN2, TCF12, MT-ND4, HMGB1, CELF5, PSMD13, CDH2, KLHDC8A, ZNF664, DNAJB6, NT5DC2, PA2G4, SUMO2, HMGCR, PEG10, MAP4, SAP18, JAM3, MRPS2, KIF22, VPS29, TXNIP, COX7B, TNFRSF19, COCH, C12orf75, RPL39, SET, YAF2, SPHK1, CNFN, LOXL1, DNAJC1, OST4, TRIM37, RHOC, RBBP8, HSPH1, NRDC, SON, ETFA, EPCIP, TMEM14C, ASCL1, CENPV, NLRP1, RASSF1, BAG6, DDIT3, ZFP36, UROS, AHCY, RSU1, EIF4A3, MRPL18, RB1CC1, RAB4A, RPRD1A, IP6K2, ATRAID, IER3, DEAF1, MDH1, PCGF5, DVL2, PPIL3, ZBTB18, EXOSC8, CPNE1, SLCO5A1, TMOD2, WASF2, RNPS1, SYF2, DDAH2, TPGS2, COX16, MACROH2A2, APLP1, IRX3, HBZ, STK24, DTX4, TXNL1, TRAP1, MAD2L1BP, NCAN, COX6C, SMNDC1, PRDX1, BPTF, ETF1, NR2F1, TXNRD1, MTCH2, PTP4A2, QKI, GNB1, CSDE1, LHX5, NEMF, PDLIM2, H2AZ1, CHPF, AIRIM, TXNL4A, CALU, FKBP10, SNRPD1, NACA2, USO1, CNIH1, POU3F1, PSIP1, ZIC2, UNC5B, TRMT112, MYCL, COPS9, MTX2, NTM, MTA1, HSPA1A, TBPL1, SPIN1, AURKB, MT-CO2, PSMD4, NPY, HNRNPA0, PTTG1IP, CBX6, NDUFA1, IDI1, ENAH, TPR, EWSR1, ECHS1, MOB1A, TUBB4B, MSN, VCF1, MRPL15, CCDC90B, WDR54, PRDX2, EPS8L1, FKBP4, SSB, H2AC14, SFPQ, EBP, SOX6, MARCKSL1, ALCAM, DERL2, DDIT4, ZNF260, ANP32E, KXD1, DBF4, EGR1, ABI1, KNOP1, H3-3A, MRPL13, TNRC18, TMEM160, JUNB, BEX1, CIAO2A, NKX2-2, TPI1, CCM2, DEF8, ARHGEF12, S100A11, CALM2, SMO, MYL6, TXN, SPTAN1, SORT1, SMARCA1, IST1, TOMM70, RAB7A, RPS27L, NFIC, VIM, ABHD10, SRSF11, VAPA, IPO9, CCDC112, PSRC1, FYTTD1, RPS3A, RSRC2, NDUFB6, ZBTB16, CPSF7, CHTOP, SHISA4, ICE2, KPNA2, MFAP1, BTG1, NMU, ARL6IP1, EIF6, OSBPL8, MAP1B, SMC3, RPL22, HSPE1, CNOT3, HSP90B1, BTF3L4, FAM111A, MMP24OS, MYL9, AZIN1, MT-ND1, BZW1, FAAP20, OSTC, MAPK10, REXO4, MRPL47, HIBCH, DLG1, ACTR3B, TCEAL8, FABP5, RPS2, CWF19L2, SKP1, SMIM10L1, RAVER2, HBG2, AMD1, YEATS4, EEF1E1, IL6ST, PPIA, POU3F3, ING5, B4GALT5, TMEM167A, ELN, RPS3, S100B, PRPF40A, SNAPC1, ABRACL, JUND, VRK1, AP2A2, C1QBP, TMEM183A, CHCHD7, COX5B, POLD3, RBM7, ERBIN, COL3A1, G3BP2, ZCCHC10, CLU, ZHX1, MSH2, PRPF38B, PRR4, SPP1, PLAAT3, PPFIA2, SMARCA4, CCT2, EFHC1, RPL21, RUNX1T1, COPS5, HSPBP1, STX2, PDS5B, FEZ1, COX14, DNAJB11, MMAB, CCDC85B, LGALS3, SCOC, MSX1, MAPK9, SLC2A1, RTL8A, TAL2, MT-ND4L, PTMA, FRZB, GSTK1, OXSR1, FTH1, RHEB, SIAH1, FSTL1, UBE2T, SRGAP1, SNRNP25, PDHA1, RAB6A, MKI67, ATP5ME, BSG, BMPR2, DPYSL4, BRD7, TBL1XR1, TSPAN5, PAICS, KDELR2, ARL4A, NRCAM, PAIP2, RAB3A, IFI16, USP11, EVL, TCEA2, ACAT2, PANK3, NFIL3, HSBP1, IAH1, COL18A1, HADHB, QTRT1, SDHD, SLC25A6, CHORDC1, BAD, PRMT1, TUBB2B, NIN, MCRIP1, TPRKB, MESD, DCUN1D1, CAMTA1, HMGN1, MRPL39, NIPSNAP1, HSPA6, GLUD1, FOS, AK4, TCEAL7, PDCD10, TLE4, KCNMA1, TM9SF2, MID1, DCAF13, SLC25A13, ACTA2, NUDT5, CD24, PTPRN2, MRPS10, ANKIB1, CDKN3, LYSMD1, CAPG, TPM2, TIAL1, PSMB2, SSR1, BAZ1A, PIN1, SARNP, NFYC, PDP1, TSC22D1, TPBG, PHC2, ZNHIT1, DNAJA2, EZR, TMEM33, MAP1LC3B, PIM1, NUDCD2, NFE2L2, NDUFB7, CDC20, UTP23, MYH9, CD59, U2SURP, AHNAK, POLE4, FHL1, G3BP1, SAE1, LTV1, TGFB1I1, ATXN10, SRRM1, AMZ2, ATP6AP2, GATM, ALDOA, TMSB15A, KIF5C, RBBP6, CKB, C5orf24, PSMA2, SORCS2, GCC2, DPY30, SENP6, CITED2, TEAD2, SURF6, EIF5A, IGF1R, CCDC25, EHMT1, ARL2, OSER1, COL9A2, SUMO1, PLP2, CCNK, SRSF10, HMGCS1, MDH2, UFM1, FAM20B, MARCKS, TSPAN6, FAM177A1, MPLKIP, YWHAG, PALLD, EIF3A, AGO3, GGNBP2, FAM193B, MSMO1, TMEM258, STK17A, FAM133B, RRM2, KGD4, COTL1, ELAVL4, PMAIP1, LRRFIP1, CHL1, BDH2, CSRP2, PDCD6, ACTB, CRMP1, CCNA2, ASH1L, ROMO1, PIK3R1, DLL1, OAZ1, APC2, PHF3, CLTC, DUSP23, ACSL3, SPART, LTA4H, SHTN1, DAAM1, TUSC3, H1-10, CPSF3, RAMP1, SRRT, APPL1, THOC1, PSMF1, ATP1B1, ROCK2, RFC2, PSMB8, AP1S2, CDKN1B, WDR70, TMX2, COX7C, LSM6, PBX3, CCT4, LAMTOR5, CLDN12, NDUFB3, DNTTIP2, TSC22D4, IGFBP5, UPF3B, PEG3, RIN2, SACS, AK3, TAOK1, MCM8, BRD3, EIF4A1, SLC38A1, DECR1, PYURF, SOX4, TUBA1A, XPO1, MRPS5, SACK1D, TMEM9B, PPP2R1A, ZNF91, B4GALNT4, LMNB1, ATP5MC2, MPZL1, CCT5, CNN3, ZNF143, C9orf78, OLFM2, PHLDA2, HSP90AB1, VEZF1, PARP2, PSMC4, POLR2K, GDE1, MLF1, AXL, LRRC59, SRP19, GNB2, EIF3F, STX10, DDOST, SBNO1, PMPCB, HNRNPDL, CARHSP1, PPIE, SMIM19, MINDY2, COX20, IFITM2, SEC14L1, SSBP1, TMX4, CRYZL1, EIF5, EDARADD, PSMC1, POLR2J3, SH3KBP1, AKT3, MYO5A, SRP72, FAM107A, CDKN1C, C1orf56, PSMB3, ESYT1, TPT1, HMGN3, PSMC3, PSMC6, REXO2, LUC7L, VGLL4, MTUS1, EEF2, ZMYND11, TOP2A, VCP, NSMCE4A, FOXA2, PRKRA, PTTG2, CAPZA2, PSMC2, PPP2R5E, RHBDD2, LRRFIP2, ABI2, TRA2B, MARK3, TCF7L2, H2AC12, VPS26A, CACHD1, CKAP2, HILPDA, CRABP1, LDLR, FNDC4, SNRNP27, ZNF326, NME1, FLCN, FLYWCH2, CELF2, LY6H, BRD9, SNRPB, C1QTNF6, EN2, FARP1, PTRHD1, EIF2B4, TLNRD1, AAMDC, FBXO22, MEF2C, MRPS31, IGF2BP3, CWC22, PSMA3, ERGIC1, HNRNPH1, GALNT7, BRCA2, GOLGA7, TIMP2, DDX27, RNMT, IGF2BP1, CDK11B, IRS2, PPP3CA, LUC7L2, GSTA4, BMERB1, KAT6B, ETNK1, ARPP19, SMARCC1, PSMD7, IGBP1, RAE1, MED30, ARPC5, FANCL, USP34, DKC1, STXBP3, NEXN, COXFA4, E2F5, ENHO, SLA, PSMA4, USP22, COMMD6, INTU, GUK1, TCF4, RAP2A, DEDD2, CRISPLD1, HTRA1, BCAT1, ISG15, BCL7A, RBBP4, TGFBR1, SSU72, DUSP4, CCNI, KRR1, RPS29, PCLO, LIN28B, SPRY1, PDCD7, MPC1, AASDHPPT, BUD31, TMEM219, PSMD14, PCF11, RPS15A, RPS11, CENPC, C8orf33, RPF1, MT-CO3, PAX8, H2AX, CHAF1A, ELOF1, HAUS1, AURKAIP1, CCDC59, NISCH, FHL2, ATP2B1, TCOF1, CDK2AP2, ZBED11, WDR33, ESD, PRDX4, A2M, MIS18A, UBQLN2, PPIL4, MAPK4, SCRN1, TRIM24, GSKIP, CNOT2, TAGLN, CREG1, RBM3, TCAF1, C6orf62, RUVBL1, TNPO3, TSN, CCNB1, CCL2, SRSF6, UQCRHL, LEPROT, DYNLT1, HP1BP3, RAD23B, FNTA, UBE2G2, BRI3, NDUFAF8, HELLS, FGFR3, MYT1L, ATP5F1A, CCDC181, PUF60, AK1, TTC9B, CEP170, TGIF1, CFL1, PRKX, NDUFB11, RGS2, MAPK6, RRAGA, EIF5B, FBXW5, CMTM7, DDX17, HIBADH, PEBP1, R3HDM1, NUDC, TMEM59, DNAJB1, COA8, SMARCB1, KRTCAP2, MZT2B, DHFR, PSMD6, RAB13, VAMP5, CDC42EP3, SECISBP2L, CSE1L, DOK5, TRIAP1, C1QL1, CALD1, LRRN1, ARID4B, GNAQ, SOX9, NDUFS2, RPA1, XBP1, AP3S1, MCM5, ATCAY, MROH8, TCERG1, COL4A2, DUSP11, MAP1S, CDK1, ZYX, LBR, FIP1L1, BARHL2, RTKN2, CDC123, NOP58, DENND6A, DBNDD1, ZNF428, FEZF1, RPL18, ENC1, PRRC2A, GLG1, GNG12, PCNA, EMX2, FDPS, LMNA, BCLAF1, ZWINT, GPX8, PRDM16, HCFC1R1, SCFD1, FUNDC2, ACTN1, CAV2, WNT5A, GAS7, PFDN4, SP5, RASGEF1B, PIK3C2A, SRI, H1-0, RPL34, UBA1, ELP5, ITGB1BP1, FBXO32, CCNB2, IFT43, SKIC8, STUB1, SEC61G, G2E3, SRSF8, MYCN, CCDC152, FYN, CCDC28B, GNG11, FSCN1, SQSTM1, RPL17, H4C3, ATN1, ANK2, SLC1A3, SNRPF, MT-ND3, CHCHD3, UBA3, YBX3, MRFAP1, REEP2, CTR9, FILIP1, TNFRSF12A, AAMP, PTGR1, MCUB, NME4, ARID1A, CXADR, CMSS1, ING3, QPRT, SDC2, PHF20L1, NPM1, CETN3, ATP5PF, GTF3A, RPL5, CXXC5, FABP7, MTCH1, OPTN, EFEMP2, EIF3J, CNPY1, ADD1, PGM2L1, NR2E1, SUCO, PTBP1, LMO4, HNRNPA3, NUDT14, MRPL48, EIF2AK2, RPS20, GPM6B, FAM3C, UBE2A, IFNGR2, EFNA5, ATP1B2, C1orf52, FBRSL1, SEC61B, RCHY1, PDRG1, MED13L, RFC1, SORBS1, BUB3, ACBD6, MAGOHB, RNF25, GOLM2, MRPL3, CLEC2D, ACP1, ECT2, LIMCH1, SERBP1, RPL36AL, RFTN1, FOXO3, ATP5IF1, GAP43, RNF19A, CBX3, ERF, FAM120A, CAPNS1, EIF4E, PAXBP1, PNOC, LPP, EPHA7, DNMT3A, PRPSAP2, PLRG1, SMC1A, HBA1, TMEM97, NNAT, HNRNPA1L2, MAD2L1, GPN1, MIMS2, SARAF, RNF122, FAM110B, TLN2, SHOC2, EI24, NECTIN2, PRP4K, NUP85, CAPN2, ATP5MGL, ATP5MK, TUSC2, POLR2H, MUC12, SF1, IMMP1L, LSM5, ALDH7A1, FGFBP3, SS18L2, CYRIA, PFN1, MAT2B, FANCI, TMEM45A, SYNC, CSKMT, APMAP, PLEKHO1, DNAJA1, PDLIM4, RFC5, BICD1, PBK, CDC42SE1, C1D, CELF1, PNPLA4, METAP2, HDGF, BDP1, CIAPIN1, ATRX, DUSP6, UBE2E3, EIF2S1, TARDBP, ZEB2, SNRPG, TADA3, POM121C, SKIL, RBM8A, ANAPC13, OCIAD2, COPRS, FCF1, LRP2, ARX, RSBN1, ATP5F1E, DPCD, PITPNB, TNC, TRIM28, MDK, LRRCC1, RPL8, MTFR1L, CRYAB, ELOVL6, SNRPC, UQCRB, CHD9, GPATCH2L, NFIB, PLXNA4, USP33, GPX1, CACYBP, APAF1, BEX5, ZNF711, CMTM6, HES1, PRSS23, DDX21, MTA2, ZNF462, DDB1, PSMG2, RPS26, PLIN2, ACOT13, ZNF207, PPID, NXT1, CCDC80, PIN4, SOX3, OS9, MOXD1, KIF1A, SUZ12, CLIP3, PRR13, MRPS26, NDUFV2, NSD3, FN1, SNRPD3, XPOT, CYB5D2, CHPT1, CEP350, CSRP1, BACH1, EFNB2, RTN4, DPYSL5, NONO, CNOT1, SNRNP200, CRIP2, EIF4EBP2, NFIX, UBB, PBRM1, USP10, BIRC5, DNM3, COL4A1, C1orf122, DHCR7, LSG1, RPS10, ARF6, RHNO1, SVBP, LY6E, STIP1, HIGD1A, HMGA2, NUDT3, TMEM179B, ZFAND5, HDIP1, SPC25, ARPP21, CHCHD2, VEPH1, SOCS3, SF3B3, NKX2-1, MSH6, TTC19, CTNNB1, FTL, FN3KRP, GTF3C6, CD81, UQCC5, CAP1, FXR1, CBX1, UQCRQ, TBCB, MED16, CCDC88C, HSPD1, ZNF521, SMC5, TIMP1, NRP2, RPL26, YAP1, ACAA2, PSMD10, PITX2, FOXG1, SLC25A5, PSD3, CAVIN3, RCC2, TCEAL9, CLIC1, UBE2B, SATB2, CD99, ILF2, RPN1, NRG1, TCTN2, GET1, IMMT, WTAP, MT-CO1, C1orf35, TIA1, HSPA4, GLIS3, LZTS1, VMA21, TRIM44, PPP2R2A, DIXDC1, ING2, GTF2I, BBLN, ERBB4, KDM3A, HNRNPAB, GLOD4, PIGT, CD9, EMP3, CEP78, NQO1, EXOSC7, FBLN1, MEIS2, ZEB1, CLINT1, PTGES3, USP3, DHX15, ITM2B, ARL8B, NOP56, SINHCAF, VKORC1, EIF3M, NMT1, IGFBP2, PPIF, MIDN, CD47, NSRP1, ANP32B, SYNM, CEP57, ATF3, BRD8, SCRG1, EMP1, ID2, RNASEH2A, MGST1, CDCA3, H2AC17, RFX4, UQCR10, DST, GGCT, LRPPRC, MPPED2, REEP3, ZIC1, TMEM132B, SOX11, PEA15, ACTR6, HNRNPM, FOXD1, IFI27L2, CCDC66, MED31, DEK, CCNG1, MRPL44, NUCLEOLIN, RAD21, RNF2, PTS, EIF4G2, NSUN6, ZC3H13, TCEAL3, RTCB, PPAN, TFDP1, HSPA1B, CCN1, NDUFB8, VAMP2, POLR2C, HMGA1, UXS1, CLTB, HAGH, BRK1, CANX, ACTL6A, SOX1, TMEM50A, UHRF2, CITED1, NDUFA12, RTN1, MT-ATP6, PAX6, LSM3, RPS18, GPX3, MRPL42, FIBCD1, MYH10, TCP1, TMEM218, NME5, IRX2, UTP6, LSM7, FASTKD2, CEP55, VPS4B, EPB41L3, BIRC2, ZCCHC3, IFT57, PAG1, MAB21L2, CHD3, PARL, SNRPB2, JTB, SLIRP, ATP6V0E1, PFDN2, LSM8, BEX2, UPF2, NR2F2, CCNB1IP1, ITGB3BP, RALBP1, TNPO1, KCNQ2, RPL39L, MRPL41, FZD1, COPZ1, NAP1L1, BTG3, TXNDC12, EIF4A2, GSPT1, BAX, H3-3B, RPIA, PPP2R1B, PTP4A1, ARRDC4, NEDD8, BPHL, S100A6, MTF2, CHMP4B, CDK5R1, HTATSF1, ITSN1, C19orf53, CEBPD, BARHL1, SRSF4, SREK1IP1, EVA1A, FGFR2, TPGS1, ENTREP3, PUM1, SAR1A, MACF1, BHLHE22, SSBP4, S100A16, RAB2A, NT5C3A, THRA, GNG3, BKGD, SMARCA5, GLRX3, AFMID, ZNF90, PSMD11, RSL24D1, COPS6, FXYD6, GPR85, YBX1, ZFR, CRB2, CLK1, SNW1, FZD10, ATP5MJ, MCM2, SMAD9, SCD, MAGI1, ARL6IP6, IFT27, AP3M1, CHD7, RAN, ENOSF1, UQCR11, MAP4K4, TFDP2, LYPD1, DCAF7, HBA2, AKR1A1, MAFF, CPEB4, SMIM29, KATNBL1, NACC2, ITGAE, ATP5F1D, IER5, LHFPL6, CXCL14, RANBP1, UBE2R2, ATP6V1F, NPEPPS, KDSR, GNAO1, UBE2E1, DPM1, THYN1, CENPF, MYL12B, BCHE, COL1A1, APEX1, LAMTOR1, USP46, APC, CAV1, ERG28, RFX3, FLRT2, CSNK1E, TIMELESS, TMSB4X, SELENOK, RAC3, FAM50A, PPP2R2B, SPON1, ARHGDIA, KHDRBS1, KIFC1, FEZ2, AMFR, PPP1R15A, WNT4, HSP90AA1, NPB, RPA3, CETN2, CWC25, TTYH1, SPIRE1, MED28, CCT8, CKAP5, OGA, HRAS, IPO7, NARF, POU3F4, PHF6, EML4, NFIA, ARF4, AP3B1, ENPP2, STOML2, PPP2CA, DYNLRB1, BCL11A, CIRSR, JOSD2, ZMAT3, EPS8, HNRNPA1, TEX10, SMARCD3, PABIR2, RPL12, EEA1, RACK1, LRRC3B, PNISR, UNC50, EEF1A1, RPL41, ARPC2, SNRPA1, SLC39A6, TFAP2C, PSMD2, TMPO, MED4, CSTF1, DMRTA2, TMEM209, SNU13, HMGN5, RBX1, HSPA9, NUCKS1, IGF2BP2, SRP9, BLOC1S5, PSMC5, POMP, NME7, DCBLD2, SYNE2, SNF8, SMU1, SRM, DNAJC8, TTYH3, IFRD1, CUL5, CALM1, PMP22, CCDC88A, CLIP1, TAOK3, ID4, RARS1, GPX4, KIF20B, DSCC1, HNRNPL, PPIG, STARD3NL, RBM22, PPP1R14B, CNDP2, SMC4, CLDND1, GJA1, WSB2, PIMREG, NUBP2, ASPM, YWHAZ, FLNA, OTX1, COL4A5, DEPDC1B, ACADM, HACD3, RHOA, MRPL22, UTP11, ZPR1, SVIL, SOCS2, IWS1, BAG1, NIBAN1, TSPO, NKAIN4, ID3, RGS20, BAG3, THOC3, RSPO2, NF2, BCCIP, ANKRD11, YBEY, SNRNP70, PRMT5, POR, ANXA2, PTMS, ATP6AP1, RPS27, ESF1, HNRNPA2B1, EZH2, TAF1D, RNF114, CCAR1, VCL, TMED10, LLPH, ZNF292, TSPAN18, ACLY, ARF5, FDFT1, PGLS, TMSB10, MEX3A, LAMTOR3, GHITM, LPAR6, DPYSL3, GNAS, RNF130, CADM2, ARL4D, CRTAP, PAX3, ENO1, SRRM2, DCTN3, CPSF6, NEDD4L, MAPRE1, LSM1, STX6, WNT2B, APLP2, EED, BEST1, MCM3, DLK1, SUMO3, NDUFA13, SLC6A8, IARS1, UBL3, KARS1, LDHB, PPA1, NELFE, CDK4, GNL3, MPDZ, EXOSC3, HSPA8, TMEM108, H3-5, ATP6V1B2, TMEM230, LUM, FOXA1, RAB12, CYYR1, ZC3H7A, LAMA4, DBI, GARRE1, TARS1, AP2B1, XRCC6, SNCG, NASP, ARID2, MED17, PLXNA2, ERCC1, SPARC, DAZAP2, CCNDBP1, TMEM14A, TBC1D15, HYPK, LARP1, CKS2, UBE2V1, H2AZ2, NRAS, PGD, SUPT16H, ELAVL1, IGDCC3, GGH, COL11A1, DEGS1, ARHGAP21, CDC23, RARRES2, TLE5, NAA15, ISYNA1, SEMA6A, STAT3, MCM7, GINS2, WDR74, PRDX3, GPN3, TAGLN2, SELENON, MRPL50, PJA2, MICOS13, IRX5, CDK5RAP2, ELAVL3, FMR1, TOMM7, SNX2, UBE2S, LYAR, CLYBL, MYO10, GNG5, OSBPL6, CCND1, TPX2, SMC2, CXXC4, HMGB3, LSM4, CISD1, HNRNPH3, IRS1, PKM, MFAP2, ILF3, BNIP3L, CD44, ARMCX1, RAD51AP1, CKS1B, RHOB, BCAN, UBE2D1, MGME1, PPDPF, ARL8A, DDAH1, DDX18, TCF3, ZCRB1, SEC13, FLOT1, PAK3, GDI2, CTTN, DCLK1, DYNLT2B, PMEPA1, JMJD6, MRPS21, HDAC3, KCTD20, XRN2, HDAC2, TRIQK, PSMA6, HDAC1, LAPTM4B, MLF2, RFC3, EIF2S2, ITGA2, JAM2, NSMCE3, MYADM, S100A10, SFRP2, NARS1, BEX3, CAMK2N1, LGALS1, GTF2B, CIRBP, UBC, HJURP, ORC3, WDR1, SALL4, TDP2, IMP3, TIMM44, SQLE, RCN2, ZNG1B, BCL7C, GCSH, RNASEH2B, ITGB1, PCDH9, PCBP1, SLC2A4RG, ZNRF3, PRDX5, GTPBP4, PET100, TPM1, LIX1, CCT7, SSX2IP, PDHB, PLA2G12A, C11orf58, HSPA5, CRABP2, ZCCHC9, MIS18BP1, ACTR3, FAM219A, ID1, MT-ND5, BRIX1, SLC25A24, MAP1LC3A, ARL6IP5, UBE2D2, CD63, NDUFS3, LRRC58, PHGDH, PMF1, THBS1, GOLGA4, MRPS9, MLLT11, MORF4L1, ZNF503, NCOA1, SNX6, SPCS2, RUFY2, CENPH, PSMD1, WLS, SERPINB6, CD151, ODC1, MOCS2, NXN, ZNHIT3, F3, NCBP2, PHF5A, RAD50, MTDH, GADD45GIP1, SKA2, XRCC1, SF3A3, S100A13, MAPT, SALL2, SYT4, MT-ND2, TTC33, PAX5, CENPE, PSMA1, NEUROD2, SMDT1, ARMC10, OTX2, CXCR4, SF3B1, PLCG2, RPL7A, PRRC2B, NOP10, FUBP1, ANAPC11, RPA2, PRTG, SERTAD1, AGO1, PHKB, DDX3X, TRA2A, RPL26L1, NACA, RBFOX1, CBX5, YY1, RBIS, NENF, MYCBP2, DMAC1, EIF1AY, RTL8C, GLIPR1, RNF20, FERMT2, TIMM17A, HDHD2, RPS21, TPM4, MEST, ITGB8, SLC35F6, CGGBP1, ARRDC3, INHBA, SSBP2, DKK3, RBMX, IVNS1ABP, PPIP5K2, CLNS1A, TMA7, CCDC18, CCNL1, ZC3H8, ANXA5, IK, ZNF43, GMFB, MAZ, PAK5, LIMS1, TOP2B, MRPL10, GFAP, TET1, ZNF580, RBM12, SRSF3, PLCH1, ABCF1, SAP30, DHX9, RAB33A, WNK1, EPHB2, CTDNEP1, LEF1, HMGB2, ATIC, HBE1, HUWE1, SLC38A2, ZDHHC12, KIF1B, TBC1D7, PDIA6, TTC3, FEZF2, POU3F2, TLE1, PTN, MT-CYB, DARS1, PRKAR2A, SIM2, NDUFA6, TMEM158, SAMD11, CD164, LSM10, TIPRL, UQCRC1, STMN2, CDKN1A, ATF4, AKAP12, MICOS10, SC5D, PAN3, GEMIN2, CFAP20, ADNP, ST13, ATP6V0E2, HNRNPK, COL2A1, ZFAND2A, WWTR1, MRPL1, DCLRE1C, TRAM1, TLN1, RBM10, ARHGAP29, FAM162A, EDNRB, CRBN, MAGOH, NEUROD6, HEY1, HMMR, MIF, EIF4H, CSTB, MACROH2A1, KRCC1, HOPX, GPSM2, IQGAP2, YWHAQ, IGSF9, CHD4, EXTL2, FGFR1, CSNK1A1, RUFY3, CIAO2B, MED21, SELENOW, CBX4, FNBP4, TUBA1B, POLR1F, SRP14, BTBD1, EFS, FGF17, ONECUT2, EXOC5
Column: 41593_2020_794_MOESM3_ESM.xlsx-4_DE_Across_Areas_By_Individual-Unnamed_54
Caption: Supplementary Tables 1–12

Genes (826): NEFL, PDCL3, MAD2L1, CCNB1, CALU, BRD7, CDC20, GATA2, HAUS1, UQCRQ, H3-3B, HIGD1A, CNN2, MSMO1, PABPC1, DNAJB6, DAZAP1, RPRM, DRAXIN, HBG1, BCCIP, RPS6, LUZP1, ZCCHC7, OCIAD2, RBMS1, DIO3, ATP5MC2, HMGA1, NSRP1, CDK4, PPIL3, NMU, ARL6IP1, ARL4A, RPA3, ATP5MC1, GYPA, TNRC6B, STMN1, FUS, PTBP1, KRT19, MECP2, GTF2H5, PDCD10, HNRNPA1, NMT1, COX6A1, LAPTM4B, IDH2, TSR3, MAGOHB, MT-ND1, DDAH2, RBFOX2, ECI1, CCNG1, BRIX1, REXO4, CBX3, TMX1, CRYZL1, PARP1, SRI, UQCR11, ENY2, TCF4, RPL13A, ZNF428, ZFHX3, CCNB2, SYF2, BEX1, EFHD2, KCNQ2, TWIST1, EIF4E, SNCA, UBE2V2, CFDP1, DLX5, UBE2H, TAF10, HSPA8, MT1E, HMX1, TAGLN3, CLDND1, TMED2, SNRPF, TMA7, NUCKS1, CHURC1, BASP1, FCF1, SYT11, POMP, NDUFA7, IDH1, FARP1, VPS29, CCL2, SDHAF3, FGF17, ATF4, RPL37, FSCN1, PCBP4, ILF3, MPHOSPH6, ANP32B, RFC1, NPC2, SCOC, CNIH4, C8orf33, CWF19L2, RTF1, ATP5F1C, MAPK6, LSM8, H1-0, NUP54, EEF1A1, SFPQ, ACAT2, TSLIG1, COL3A1, BLVRB, ARL6IP5, DPY30, RPL23A, PRPF40A, CKB, SMARCC1, PAX6, TMEM14A, RPS17, TMEM167A, SPRY1, PHLDA1, SNRPG, RBMX, PTPRS, TXNL4A, FLRT3, RPL30, HSPA1A, SERPINF1, HOMER3, PRRX1, SRRM2, DAPL1, KIF5C, HBM, RPS10, SOX4, UBA3, SUCLA2, ATP5F1E, RPL13, NDUFAF4, LUM, RPL15, COMMD6, TFDP2, CNTFR, PCDH8, ARPC5, PHACTR4, CSTF3, GTF2A2, CTNNB1, VIM, AKAP9, SERBP1, KHDRBS3, CRB2, TBX3, UPF2, ITGB1, SNRNP70, CKS1B, ARPC4, BOLA3, AP3S1, MAP1B, RBM25, STMN4, CYB5R3, TXNIP, ATP6V1B2, DNAJB1, CTHRC1, SURF6, NAXE, PDGFRA, TRIM28, LY6E, PSMC3, CNN3, COLEC12, SNRPD1, MARCKS, IMPA2, APP, NUDT3, ZC3H15, HBA1, MYLIP, RPS12, SLIRP, IER2, PITX2, KIF20B, PCOLCE, NPM3, SPHK1, IGFBP4, PRP4K, UCHL1, HBG2, TOP2A, CD24, FRG1, HAPLN1, TPBG, SHISA2, GPN1, PDCD7, NAP1L1, DAAM1, COX7C, TGFBI, RSRC2, MT2A, LIMCH1, NUTF2, HMGA2, ERG28, SLC25A6, NSA2, COX17, CKS2, HNRNPD, PRRC2C, DDX18, BTG1, BCL7C, MARCKSL1, PNRC1, NDUFB3, IER5L, B2M, CBX1, TUBB4B, KRTCAP2, ALX1, COPS9, PRMT2, CLMP, SERF2, FST, PFDN4, EML4, VAX2, CALM2, MLLT11, EIF3A, EMX2, IER3, HOMER2, NDUFA12, SPTSSB, SNRPE, UCHL3, EVL, DYNC1I2, PABPC4, DLK1, TUBB2B, PRDX6, QPRT, GOLGA4, TPM4, MSH6, NUSAP1, HES5, ID1, RERE, ERH, SRSF9, EEF1B2, ACTG1, PTMS, CNPY1, SPARC, HSPA5, HMGN2, EFNA5, HBZ, GNAS, PIGK, BAZ1B, PSMA3, HSPH1, GARRE1, ZFP36L2, POU3F2, IGFBP2, PMEL, MITF, SNCG, RPL9, MRPS18C, STMN3, EIF3J, SCP2, PCNP, CDC42EP5, PAIP2, BTG3, CCNA2, ZFP36L1, LGI1, HBA2, MYEF2, HDDC2, NCKAP5, KDM1A, IGDCC3, WBP4, FGFBP3, CD81, PIN4, DYNLT1, SRSF2, FAM133B, EPCAM, MXRA8, PDGFC, NES, PHF14, EXOSC8, SNAI2, RPL26, ENAH, ITGAE, TMA16, CMSS1, ID3, HNRNPH1, ZEB2, RAB34, RPL4, LHX2, DNAJB4, EIF3L, UFM1, HNRNPC, DCAF13, CLDN3, YBX3, YBX1, NOP53, MYL6, TFAP2B, PTTG1, COX16, COPRS, VCAM1, FAM181A, HNRNPA1L2, SLC25A3, SDHD, NDUFA2, STMN2, FZD5, TMSB4X, SSBP4, RALBP1, SRP9, SF3B6, GAP43, BCL7A, KRT8, CDC26, JUN, HMGCS1, PHB2, PDCD5, TKT, TXNDC17, ZIC2, ARL4C, HES4, RPL5, ALX3, MDFI, LMO4, POR, SIX6, RPL29, TLE4, SPC25, CXCL14, RPLP0, COMMD10, SIX3, GPM6B, WLS, OST4, RPS7, SULF2, MEIS2, GATA3, ANKRD11, RPL37A, TPT1, TCEAL9, ELF3, TPM2, ZNG1B, ALDH1A3, MAPRE1, VAPA, PTEN, EN1, RPS9, GTF3C6, TUBA1A, FSTL1, ZC3H13, ATP5IF1, FBLN1, FKBP4, BRD9, SERTAD4, NOP56, NDUFC1, RPL8, ZNG1A, BOD1, STT3B, RPL36A, RPS29, SS18L2, TPR, ITM2C, SAT1, BCHE, ATP5ME, RPL3, HDGF, RPL18, EMILIN1, RPS16, KNOP1, CLDN4, STOM, PLK2, GPC3, URI1, BMP4, FOS, PTP4A2, TOMM5, KIF1B, ATF3, CCNI, VPS26A, TAF11, RPS2, HNRNPA2B1, HSPA4, MAB21L2, PPP1R14B, RBP1, DPH3, SKP1, RPL26L1, MT-CO2, CENPW, PHGDH, NASP, GTSE1, TMEM258, FOXC1, TIMM44, COL1A2, MZT2B, TMBIM4, RGMA, EIF3B, TFAP2A, S100A11, U2AF2, SRGAP3, TACC3, SCRG1, MDH1, MIF, SLC2A3, APLP2, RPLP2, LIMA1, STMP1, RPL11, CTBP2, ZFAND2A, EN2, CTSK, RAB31, SLC25A37, TRA2A, RPL39, UBE2S, AHSP, NICOL1, SNX2, GADD45A, SOX2, MT-CYB, ENO1, ERGIC2, CYP1B1, HBE1, FRZB, NDUFA1, IRX3, TUBA1B, MRPL13, GSTP1, ARID3A, EIF4B, COX20, UBC, PPM1G, LAMP5, COXFA4, CALR, OSTC, SFRP1, ID4, PCDH7, KGD4, CCNL1, CYP26A1, CYBA, BOC, CCT2, PRC1, KPNB1, PPP1R1A, FAM89B, MIX23, PMAIP1, SPINT2, NRIP1, PGF, RPL6, GNG5, JUND, HSPE1, AK6, VIT, PDPN, SRSF6, NDUFA13, PSMA4, PPP1CB, MCM3, CLSPN, NEFM, CAPZA2, PFDN1, GJA1, ID2, MT-ATP6, LGALS1, DPYSL2, COL4A2, MEST, CUL3, KRT10, RACK1, RND2, ANXA6, ABCF1, CRABP1, MRPS28, DUSP6, ZCCHC10, IRX2, DNAJC1, MAB21L1, AKAP8L, SELENOK, MAP2, LIMD2, MBIP, PTMA, GADD45G, TXN, COX6C, YWHAE, DYNLL1, TIMM17A, NKX2-1, RPL14, ALDH1A1, SELENOP, LHX9, ATP5PF, CKLF, PET100, RPL34, CD164, RPL18A, STRAP, CAPZB, DEK, KPNA2, BEX5, AP2B1, ZIC1, LMAN1, CLDN7, SEC61G, DHX40, CKAP2, NBEAL1, DDX1, G2E3, PTPRZ1, RAX, RPL7L1, NUCLEOLIN, CDK1, DDX46, SERPINB6, LSM7, CDV3, FBL, ARLN, MT-ND3, LARP7, AHCYL1, SRP14, PSMB6, NMT2, SEC62, HNRNPL, DNAJB11, COL1A1, ASF1A, NPM1, HSP90AA1, JKAMP, MOB4, JPT1, ESF1, SEC61B, RDX, CHD9, MOB1A, SNRNP27, DDIT3, TPM1, DDX24, FABP5, ARID5B, NDUFB8, ELOC, CHMP3, UQCR10, FOXG1, CRABP2, NOP10, SMS, SMC4, EIF3F, LSM6, TOMM20, TSPAN6, SON, HCRT, SET, SFRP2, BRI3, SIX1, CXCR4, PSMD9, ENO3, DCX, HEBP2, EIF5B, IFT25, FEZF1, MKKS, PNN, SOX3, EEF2, NDUFC2, RNF152, PA2G4, LAMTOR5, TCEAL5, MAP2K2, PRDX3, PAX3, CMC1, CALM1, MYCN, TTYH1, RPSA, HES6, TGS1, CREB5, UQCRB, MACROH2A2, TOP1, MTUS1, MYL12A, TRA2B, RPS8, RCHY1, ATP5MG, H2AZ2, LIX1, TM9SF3, UBE2R2, RGS5, SLTM, CXXC4, ELAVL4, CPED1, AURKB, SREK1IP1, MT-ND2, NRDE2, MT-CO3, CLU, THRAP3, RPL36, DCT, H4C3, CDC34, H3-3A, YAF2, MTDH, SCG3, NLRP1, HIKESHI, NME4, COL26A1, TUBB2A, TAF1D, MRFAP1, CENPF, ATP5F1A, FZD3, MT-CO1, OTX2, RFX4, PRTG, GNG3, CXXC5, PPIA, L1TD1, CSKMT, PRPF38B, COL2A1, TCEAL7, CALD1, NPY, ATP5MK, HNRNPAB, DYNLT2B, PBK, DDIT4, GLRX5, RPL7A, TPRKB, COX7B, SNAI1, TFPI, DPYSL3, BBX, GAPDH, PITX1, PTN, MIS18A, ZCCHC3, CPE, PFDN2, KRT18, SMARCD1, UBE2C, RPL36AL, ALX4, LGR4, IER5, METAP2, CLDN6, GNAI2, ATP5MF, CCDC90B, TM2D1, NNAT, TMEM160, FTL, SDCBP, ZBED11, FZD2, ACTB, ONECUT2, MRPS14, SELENOW, H1-10, MRPL33, METRN, RPL10A, APOE, ISYNA1
Column: 41593_2020_794_MOESM3_ESM.xlsx-4_DE_Across_Areas_By_Individual-Unnamed_62
Caption: Supplementary Tables 1–12

Genes (257): MED31, PLS3, ALX1, HSPA5, BTF3L4, CLEC2D, MORF4L1, CCT2, DDX39B, DNAJB11, DLK1, UBE2C, ATP5MC2, ZNF90, BTG1, CRABP1, PALLD, SNRPG, TPBG, RPN2, PHIP, LHX2, VAT1, U2AF1, BCHE, RPL6, MRPL41, HSPB1, RSL24D1, PRSS23, MRPL50, HAPLN1, LSM7, SERF2, ZEB2, TAGLN3, XBP1, UQCRHL, JUND, CCK, GAS1, SNX2, SEC61G, S100A10, ATP2B1, RPL18, DCT, RPS9, PCBP1, NDUFB1, HBZ, EEF1A1, LAPTM4B, PPIL3, SMS, CLIC1, HBG1, EN1, ANK3, TYMS, APOE, MBIP, COL3A1, DNAJC1, SIX6, ATF7IP2, MYH9, PHGDH, ALDH1A1, RPS27L, COLEC12, RPL5, PTN, MCM3, PRTG, NACA2, FRG1, RPS5, ID2, MT1X, PMEL, GPC3, KRT18, APLP2, PTX3, LAPTM4A, DPYSL2, AKIRIN1, ATP5MJ, COX7A2, RPS13, MARCKS, AKAP9, NCALD, CPE, RPL18A, IRX2, PSMA4, STMN4, FOS, CKS2, RPL39, RPLP0, ATP5F1E, SERPINF1, WNT5A, ATP5MGL, HES6, MEST, MAB21L1, VCP, HBA1, CRABP2, RPS26, CD47, C2orf76, POU3F2, NPEPPS, HBE1, SNCG, ACTN1, MRPL42, OLA1, RPL29, EFNA5, POLR2K, CCDC167, RPL21, KTN1, FABP7, NICOL1, KHDRBS1, WLS, SPTSSA, CCT6A, ITGB3BP, LDHA, ATP5MC1, TMEM38B, HOXB2, BOD1, SMC4, GJA1, RFX4, RPL10A, RPLP1, MT-ND3, PSMB3, HBG2, RPL36AL, CYP1B1, FZD5, PHB1, FHL1, FEZF1, TPT1, CNPY1, GNAS, HMGN2, EIF4E, RPSA, FSCN1, MSX1, CNTNAP2, EIF3E, LMAN1, RPS15, CCL2, LUM, H3-5, TMSB4X, AK1, HMGN1, SPRY1, SFRP2, NPPC, TPM1, SOX4, DAPL1, MED21, MAD2L1, RPS7, BCAT1, RPL14, ZFAND2A, FTL, HBA2, GPR85, IFI27L2, EMX2, ANP32E, RPL41, PBX1, EML4, RPL28, AHSP, OTX2, HNRNPA1L2, HMGA1, IRF2BP2, DMRTA1, ESD, NBEAL1, ARL4A, RBP1, FLRT3, TSPAN13, GTF2H5, PFDN2, CALM2, PON2, VIM, RPL12, HNRNPM, HES4, SIX3, SALL4, NOPCHAP1, PEG10, RPS18, RPL3, SFRP1, GADD45G, CCT5, RPL17, ERGIC2, S100A11, MEIS2, DNAJB1, LIN28A, RHOB, FBLN1, PKM, SH3D19, PTTG1, PFDN4, HSPD1, H3-3A, SRRM1, GSTP1, EIF4A1, RPL15, CPED1, HESX1, ZFP36L1, RPS12, PHYHIPL, MT-ATP6, RPS2, BASP1, TMSB15A, MGST1, BEST1, ATP5F1B, NDUFC1, RPL4, PABPC1
Column: 41593_2020_794_MOESM3_ESM.xlsx-4_DE_Across_Areas_By_Individual-Unnamed_70
Caption: Supplementary Tables 1–12

Genes (569): MN1, ATP5MC1, MT-ATP6, MT-CO2, ARID1A, RND3, USP47, ARL2, RPS11, RHEB, MACO1, TBPL1, ZNF706, SRM, RAC3, PPIA, OCIAD2, GCSH, ATP5F1B, AMY2B, RPL7A, FKBP1A, RPL21, DOK5, RBX1, RPL18A, NRN1, RAD23A, TALDO1, COX6A1, GNG5, SELENOW, CHD4, SON, PUM1, RPL38, B3GAT1, CYRIB, ANK3, RPL3, SUMO3, PDCD5, UQCRHL, CCDC88A, TNRC6A, CRMP1, RPL41, GSTM3, NDFIP1, NEUROD1, OSTC, DCTN3, ENO1, TIMM13, RPS12, CCSER1, AP3S1, NHSL2, PTMS, TMEM14A, GPC2, RBM39, LDHB, PEBP1, STRAP, PRDX2, HNRNPDL, RBM25, SCG5, LSM4, MEIS2, TPM4, SERINC1, SETBP1, AMY1A, NME1, MAPT, SOX2, CNTNAP2, ISLR2, NDUFA5, YBX1, TOMM7, NDUFB3, SSU72, IER2, RPL37A, CNOT7, HSPA1B, SRSF7, KRT10, KIDINS220, SLC22A17, RPS16, MEF2C, CADM1, PTPRZ1, MRFAP1, GPX4, MAP2, RPS7, TPT1, FTL, TPGS2, NELL2, ACOT7, SSBP3, FTH1, OST4, ZNF292, AP2S1, RANBP1, TAGLN3, PSMA7, HMGN2, PCBP2, GRIA2, RSL24D1, POLR2E, CNN3, H2AZ1, ELOB, SRSF6, DPYSL5, MRPS21, WDR83OS, NPDC1, ATP5PF, RPL5, MAP1LC3A, SEZ6L2, MT-ND1, UBA1, SERP1, SET, HNRNPA3, HSP90AA1, COX6C, TLE5, CLIC1, TUBB, VPS28, SYNE2, KIF21B, HMGN1, KNOP1, ITGAE, ARRDC3, TMEM230, NT5C3B, RTN1, C12orf57, EIF1AX, TUBB2A, CTTNBP2, ATP5MG, TRAPPC1, EIF5A, TCF4, CCDC167, SMDT1, SYT4, PEG10, CNBP, UCHL1, MAGEH1, APP, TCEA1, RPL19, SUMO1, KLHL23, RPL32, EEF1D, UBL5, YWHAE, CCDC90B, EIF5, COTL1, NCAM1, CAMTA1, COX7A2L, CKS2, PTPRS, GPX1, HNRNPA2B1, SUCLG1, CENPV, FOXG1, MDH1, TSC22D1, MT-CYB, BAG6, SSR4, MGST3, CXADR, DGUOK, CACYBP, PAIP2, ATF7IP, CELF3, POU3F2, MT-ND5, NASP, IDS, DRAXIN, YWHAZ, CALM2, TUBB2B, HMGN3, MACF1, HMGA1, SF3B1, MT-ND2, MRPL57, CWC25, GDAP1L1, EZR, NSG2, TMA7, POU3F3, RCN2, TMSB4X, LSM7, POLR2K, TMSB15A, TMEM14B, EIF4G2, MEST, ITM2B, TBR1, GUK1, SNRPF, EIF3L, H4C3, TOMM20, PFN1, TMEM160, NICOL1, SYT11, AIMP1, NBEAL1, RPL7, KPNA2, COX5A, NDUFS2, CCT7, RPL14, TRMT112, RBM6, NOP10, PHACTR3, CHLSN, ARPC5, PSMB7, ZNF844, PFDN2, UBE2V2, C11orf58, MRPL27, RPS15, DNAJA1, BUB3, XPR1, H1-0, TXNDC17, SNRNP25, SEZ6, NEUROD6, EIF4E, POMP, MAGED2, NDUFB2, APRT, MZT2A, ARPP21, CALR, KRTCAP2, HIGD1A, SNRPD1, HSPA1A, RSL1D1, ARHGAP21, EVL, SH3BP5, NEDD8, PRDX3, LSM6, ATP5MF, MT-ND4, HSPE1, MEAF6, SEC11C, SYT1, TUBB4B, GTF3A, FABP7, KLF7, CSRP2, AURKAIP1, DNER, SINHCAF, PFN2, ZEB2, SCG3, MAGED1, TPM1, PYURF, UQCRB, PHIP, APLP1, STMN1, LSM3, HDAC2, DSTN, SRRM4, SH3BGRL3, REEP1, RPLP2, ARL4D, RPL37, MARCKSL1, MZT2B, LSM5, CALM1, AUTS2, RABAC1, C14orf132, NFASC, AP1S2, AMY2A, BHLHE22, ADGRG1, TPI1, POLR1D, BCLAF1, NAA38, CD24, DHPS, ENC1, PFDN6, AMER2, MRPS26, PAFAH1B3, AKT3, EIF4A1, BMPR2, WSB1, NCAN, UQCC2, DYNLRB1, DHX9, TTC9B, RPS21, GABARAP, RPL15, SEC63, RPLP0, MT-CO1, RBMX, UQCRQ, PPP1CA, MRPL42, UBE2I, MT-ND4L, ATF4, RPL17, VAMP2, RNF7, RPS2, RERE, NDUFA12, RPAIN, ELAVL4, COX17, NTM, BEX1, MORF4L1, H3-3A, RPL10A, BTG1, ARPP19, PABPC1, COMMD1, CYCS, NNAT, PLXNA2, UQCR10, SNRNP200, PCNP, RPS5, ATP1B1, NDUFA6, SRSF2, MIF, CPE, PRKX, SERF2, SOX5, SNRPG, GNG2, DDAH2, RNPS1, NFIA, FAAP20, COXFA4, VCAN, POLR2L, ID3, BCL11A, TRIM2, DBI, PHPT1, CKS1B, COA3, PDIA6, SRP9, SEC62, SNX3, EIF4A2, DCC, ELAVL1, ATP5MK, ATP5F1D, RPL18, ZNF90, RAN, RPS10, SLC25A5, CEP170, PLD3, EPHA5, NFIB, SFPQ, NDUFC1, GNAS, ATCAY, TMSB10, ALDH2, TOP2B, HMGB3, ZNF462, NRXN1, ATG12, UQCR11, FBXO11, MRPL51, MLF2, TUBA1B, CCT2, TRA2B, IDI1, LAPTM4A, COMMD6, DDX17, ST13, NDUFB4, RTN3, PRDX6, DYNC1I2, RPS20, SDCBP, GPM6A, CD200, PSMD13, TMEM35A, MDK, PRELID1, DUT, HSBP1, MAP3K13, UBC, LMO4, MRPL41, VIM, PRDX5, GNG3, RPS26, C1QBP, SRSF9, UQCRFS1, CFL1, MT-ND3, EIF4EBP1, HACD3, PSMB3, KIF3C, PSMA4, LY6H, CKB, SSBP2, TXN, SOX4, ATOX1, H3-5, PGAP1, DBN1, RAC1, NDUFA3, TIA1, ZNF22, TIPIN, RPL13A, RPL27A, TRIR, CTBP2, TMEM59, CYTH2, RPS24, MORF4L2, SH3TC1, CELF4, SCOC, NACA2, CIRSR, MRPL55, SPAG9, IFI27L2, RSF1, NR2F1, LRP8, MYL6, TTC28, IPO9, TUBA1A, SRSF11, OLFM1, SRGAP1, RBM17, YWHAH, DPYSL3, RPL30, TSPAN13, ACP1, FYN, SMARCA4, PRP4K, MT-CO3, FNBP1L, FAT3, ANAPC11, THSD7A, COX6B1, TPM3, NSG1, FUS, BCL11B, NUTF2, TRIM28, PIN1, NPM1, H2AC25, RPS4Y1, SIVA1, SMS, EIF3K, RPL36A, H3-3B, H1-10, PKM, ERH, ELOC, ATP5ME, TUBB3, MLLT11, RPL24, UBA52, EEF2, NDUFS4, EEF1A1
Column: 41593_2020_794_MOESM3_ESM.xlsx-7_Cortical_Neuron_Subclustering-Unnamed_22
Caption: Supplementary Tables 1–12

Paper: PMC8012207 (part 4 of 5)
